Source: Rummagene, which extracts columns of genes from supplementary tables. Genes are given as human symbols even where the study used another organism, and not in the table's order.

Genes (14): ERBB2 KRAS RET CCND1 FGFR3 MET CCNE1 CCND2 BRAF CDKN2A EGFR NTRK1 CDK6 PIK3CA
Column: 41467_2023_35962_MOESM2_ESM.xlsx-AURA3_osimertinib_arm-GENE
Caption: = 25 from the AURA3 trial. Source data are provided in the Supplementary Data **1**  Supplementary Data 1

Paper: PMC9971022
